Paper: PMC12403849
Source: Rummagene, which extracts columns of genes from supplementary tables. Genes are given as human symbols even where the study used another organism, and not in the table's order.

Column: spectrum.01267-25-s0004.xlsx-TableS6-Unnamed_1; spectrum.01267-25-s0004.xlsx-TableS6-Unnamed_2
Genes (92): ACTA1, ADAMTS1, ARG2, ARX, ATOH8, B3GNT6, CALHM5, CAPN14, CCL3, CD14, CD83, CDRT4, CRTC2, CSF2, EME2, EREG, FGF5, FOXA3, GAS1, GRAMD1B, H4C14, H4C15, HAS2, HBEGF, HMGA2, HSPA6, ICAM1, IL12RB2, IL17C, IL1A, IL1B, IL23A, IL33R, IL36G, IL36RN, INHBA, ISLR2, KAZALD1, KCND2, KCNMB4, KL, KRT6B, KRTAP2-3, LCMT1, LIF, LIPE, LRP2, MED12L, MEGF10, MUC21, MUC5AC, NKD1, NOS2, NPR3, NRG1, NRG2, OCA2, ODAPH, PAPSS2, PDE3B, PDGFB, PECAM1, PER2, PLAT, PLAU, POMT2, RAET1L, RND1, S1PR3, SEMA7A, SERPINB2, SLC4A4, SLC6A15, SLC6A6, SMOC1, SNED1, SPINK1, SPRR2A, SPRR2D, SPRR2E, SPRR2F, SPRY4, TESC, TMEM156, TMEM265, TNF, TNFAIP6, TNFRSF9, TRAF1, UBD, WDR76, ZBED2

Column: spectrum.01267-25-s0004.xlsx-TableS9-Unnamed_1; spectrum.01267-25-s0004.xlsx-TableS9-Unnamed_2
Genes (9): CRTC2, FAT3, H4C14, H4C15, IL33R, KCND2, PDE11A, TMEM265, TRIM6-TRIM34

Column: spectrum.01267-25-s0006.xlsx-TableS15-Unnamed_1
Genes (520): ABCB7, ABCB8, ABCC6, ABCD3, ABHD16A, ABR, ACACA, ACAD11, ACOT11, ACSF3, ACSL3, ADGRE5, AFAP1, AGL, AGO2, AGPAT3, AGPAT5, AK2, ALG11, ALG5, ALG6, AMD1, ANKRD13D, ANO10, ANXA10, AP1G1, AP1G2, AP3B1, AP3D1, APAF1, APOBEC3A, ARFGEF1, ARFGEF2, ARFGEF3, ARHGAP5, ARHGAP8, ARHGEF2, ARHGEF40, ARL5B, ASDURF, ATAT1, ATF1, ATG14, ATP10B, ATP13A1, AZI2, B3GNT5, BAZ1B, BCL10, BCS1L, BLOC1S3, BLOC1S5, BNIP2, BRIX1, BST1, BTN2A2, C11orf97, C19orf53, C1orf52, CAD, CAMKK2, CAMLG, CAND1, CAPS, CARD10, CASTOR1, CBL, CBX1, CCDC120, CCDC126, CCDC15, CCL15, CCND1, CCPG1, CD164, CD2BP2, CD58, CERS6, CETN3, CFAP96, CHD2, CHP2, CHUK, CKS1B, CLASP2, CLPTM1L, CLTC, CLTCL1, CLU, CMTR1, CNNM4, CNOT1, CNOT10, CNST, COA6, COA7, COG1, COG5, COL18A1, COMMD6, COPS8, COQ10B, COX16, COX19, CPT1A, CRNN, CROT, CSAD, CSE1L, CXCL8, CXXC1, CXXC5, CYFIP1, CYP1B1, CYP2A13, CYP2A7, CYP4F11, CYP51A1, DAGLB, DAP, DAPL1, DCAKD, DDB2, DDX20, DDX60, DGAT1, DGKZ, DHCR24, DHCR7, DHX29, DHX58, DICER1, DNAAF19, DNAAF8, DNAH5, DNAJC13, DNAJC16, DNM3, DNMT1, DOCK1, DOCK5, DOCK9, DST, DSTYK, DTHD1, DYNC1H1, ECPAS, EFCAB7, EFR3A, EHHADH, EIF1AD, EIF2B4, ELAPOR1, ELMOD2, ELOVL1, ELP6, EMC10, EML6, ENDOU, ENY2, EPB41L4B, EXOC2, EXOC4, EXOC6, FAAH, FADS2, FAM110C, FAM120B, FAN1, FASN, FASTKD4, FAU, FBXL18, FCHSD2, FHIP2B, FSTL1, GBA2, GBF1, GCC1, GCN1, GGCX, GLE1, GNL3, GNL3L, GOLM1, GPAA1, GPR180, GRAMD2B, GTF3C3, HEATR5B, HERC4, HESX1, HID1, HMGN4, HOOK1, HSD17B11, HSDL1, HUWE1, HYLS1, IDO1, IFIH1, IFT140, IFT80, IGBP1, IKBKG, IL10RB, IL19, IL1B, ING1, INPP5K, INTS6, IPO11, IPO4, IPO5, IPO9, ISCA2, ITGB2, KHSRP, KIFAP3, KLHDC2, KLK13, KRR1, LAMA4, LCA5, LCLAT1, LEPROTL1, LHX4, LIG1, LMO4, LPCAT2, LPCAT3, LPCAT4, LRG1, LSM7, LTV1, LYSMD2, LZIC, LZTFL1, MACC1, MACO1, MALT1, MANSC1, MAPKBP1, MARK1, MB, METTL16, METTL17, MIMS1, MLKL, MLYCD, MMP1, MMP9, MOV10, MPHOSPH10, MPHOSPH6, MROH1, MRPL15, MRPS34, MRPS5, MSLN, MT-CO3, MT-ND1, MT-ND4, MT1X, MT2A, MTCH1, MTHFD1L, MTOR, MUC15, MUC5AC, MUC5B, MX2, MYADM, MYBBP1A, MYO6, NAA16, NAA35, NABP1, NAPG, NARS2, NASP, NBAS, NBEAL1, NBEAL2, NCDN, NCKAP1, NCS1, NDUFS6, NEB, NEDD1, NEMF, NGLY1, NIFK, NLRX1, NNT, NOL9, NOP2, NPR2, NUP155, NUP205, NUP93, OAS3, ODAD2, OR9K2, OSBPL8, OSTF1, P4HTM, PACS2, PALM, PALMD, PCID2, PDCD5, PDK2, PEX1, PFDN2, PFDN6, PGAP2, PHIP, PHKB, PI4KA, PIK3CB, PIK3R4, PIP4P1, PISD, PKN1, PLA2G4B, PLA2G4F, PLAU, PLCD3, PLCG2, PLEK2, PLPP1, PNPLA6, PODXL, POLE3, POLR2L, POP1, PPIP5K2, PPP1R10, PPP2R5D, PPP3CC, PPP3R1, PPP6R2, PRKDC, PRPF8, PSAP, PSME1, PSME4, PTK2B, PTPN9, PUSL1, RAB3A, RABGAP1L, RAET1G, RALGAPA2, RARS2, RASA1, RASAL1, RBM23, RCN1, RFC5, RHBDD1, RHBDF1, RILPL1, RIN1, RINT1, RIOX2, RMC1, RNASET2, RNPC3, ROPN1L, RPL13A, RPL15, RPL3, RPL36, RPL6, RPS5, RRP8, RSL1D1, SACM1L, SBF1, SCD, SEMA3F, SEMA7A, SENP3, SERGEF, SF3A3, SF3B4, SFXN4, SGSM3, SIPA1, SIPA1L3, SKIC2, SLC24A5, SLC25A10, SLC25A11, SLC25A23, SLC25A4, SLC25A5, SLC26A4, SLC27A1, SLC27A4, SLC2A10, SLC30A9, SLC35B3, SLC37A3, SLC67A1, SMC4, SMG5, SMG8, SNAP29, SNRNP200, SOAT1, SPAG16, SPRR2A, SRD5A3, SRPRA, SRXN1, SS18L1, STAT2, STMN1, STN1, STRA6, SUZ12, SYMPK, TAF10, TAGLN2, TAGLN3, TANK, TAP1, TAP2, TBC1D2, TBC1D24, TBC1D7, TBCA, TBCD, TCEA3, TCN1, TCTN2, TECR, TEKT1, TEKT2, TEPSIN, TERF2, TFB1M, TGFB1I1, TIMM13, TM7SF2, TMEM120A, TMEM123, TMEM160, TMEM181, TMEM208, TMEM209, TMEM230, TMEM33, TMOD3, TMPRSS11B, TMPRSS11E, TMUB2, TNFAIP2, TNFRSF14, TNIP2, TNK1, TRAM1, TRAPPC11, TRIO, TRPM4, TSSC4, TTC1, TTC33, TUBGCP3, TXNDC15, TYK2, UBAC2, UBE2W, UBE3C, UBE4A, UBR1, UBR4, UFSP2, UGT1A6, UPF2, UQCRB, USP24, USP9X, VMO1, VMP1, VNN2, VPS11, VPS13A, VPS13C, VPS13D, VPS35L, VPS39, VPS50, VPS51, VPS52, VPS53, VSIR, VSNL1, WASHC4, WASHC5, WDR3, WDR4, WDR7, WFDC2, WTAP, XPO1, XPO7, XPOT, XRN1, YAP1, ZC3H7A, ZHX2, ZNF474, ZNF593, ZNHIT3, ZW10, ZZEF1

Column: spectrum.01267-25-s0006.xlsx-TableS18-Unnamed_1
Genes (110): AFAP1, AK2, ASDURF, ATRIP, AZI2, B3GNT5, BAZ1B, BLOC1S5, BPIFA1, BST1, C1orf52, CARD10, CASTOR1, CBL, CCDC15, CCL15, CCND1, CD2BP2, CD38, CERS2, CFAP36, CIMIP2B, CSNK1G1, CXCL3, CXXC5, CYP4F11, CYP51A1, DFFB, DRC10, DSTYK, DTHD1, EFR3A, ERCC2, FADS2, FAM110C, FAM13A, FAU, FCHSD2, GALNS, GLB1L, GTF3C3, HEATR5B, HESX1, HMGN4, IGBP1, IKBKG, IPO9, LCLAT1, LIG1, LNP1, LRG1, LTV1, MIEF1, NCS1, NICN1, NMNAT3, NPHP1, NUP188, ODAD2, OSTF1, PGAP2, PHLDB2, PLA2G4F, PLPP1, PODXL, PPP3CC, PPP3R1, RABGAP1L, RAET1G, RCN1, RHBDF1, SBF1, SDHC, SDHD, SEMA3F, SIPA1L3, SIRT7, SLC2A10, SLC67A1, SNIP1, SRXN1, STMN1, SUZ12, TAF10, TCN1, TEKT2, TMEM14C, TMEM208, TMEM209, TMEM243, TMPRSS11B, TNIP2, TNK1, TRIM41, TRMT112, TXNDC15, UBE3C, UFSP2, UGT1A6, VAMP5, VMO1, VNN2, VPS13D, VSNL1, WTAP, YIF1B, ZC3H13, ZFHX3, ZNF474, ZNHIT3

Column: spectrum.01267-25-s0007.pdf-4-NAME
Genes (5): B3GNT6, GAPDH, MUC5AC, MUC5B, RPL13A
